Paper: PMC11350661
Source: Rummagene, which extracts columns of genes from supplementary tables. Genes are given as human symbols even where the study used another organism, and not in the table's order.

Column: animals-14-02303.nxml-Table_1-Right_Ventral_Colon
Genes (18): ACTC1 ADGRA1 AGBL4 CDHR1 CFAP46 CUZD1 DUT GNRH1 MYH7 NPM2 NPY2R OPRD1 POU3F1 RAB9B RPL11 TAF7L TMEM266 ZMYND12

Column: animals-14-02303.nxml-Table_1-Left_Ventral_Colon
Genes (15): CCKBR CDH8 CPA4 CSN1S1 DLX6 ELOA FOXB1 GABRG1 GJB4 GRIA4 HCRTR1 IRS4 PLK5 PON1 PRSS55

Column: animals-14-02303.nxml-Table_1-Pelvic_Flexure
Genes (15): ASB10 DTHD1 GPR119 KLHDC7A LRRD1 NTM NYX OAZ1 PTPN5 SRARP SRRM4 TAS2R3 TKTL1 TLE7 TRIM29

Column: animals-14-02303.nxml-Table_1-Left_Dorsal_Colon
Genes (15): AMBN ARSF CPA1 CYP1A2 DHRS2 DMBX1 LRRTM3 NCBP2L RS1 SLC24A1 SLC26A5 STRA8 TERB1 TGM5 XKR4

Column: animals-14-02303.nxml-Table_1-Right_Dorsal_Colon
Genes (17): ADRA2C ANKRD1 CDCP2 CFAP74 CITED4 ENAM FAM131C GJD2 IL1RAPL1 KLHL34 NR0B2 PLAC1 PNLIP SLC30A2 SLC35F3 TFAP2E TMPRSS11A
